Paper: PMC12203817
Gene lists read by software from the paper's tables and supplementary files (Rummagene). Names were converted to human gene symbols, whatever the organism studied; row order is not kept.

Column: thnov15p6957s1.pdf-3-Gene
Genes (8): COL2A1, GAPDH, IL6, MDM2, MMP3, TCEAL1, TNF, ULK1
